Source: Rummagene, which extracts columns of genes from supplementary tables. Genes are given as human symbols even where the study used another organism, and not in the table's order.

Genes (39): ATP2B2 CAMK2A CELF4 CHD7 CTNNB1 DMD DNMT3A DPP6 GABRB2 GRIA2 GRIK2 GRIN1 GRM5 HDAC4 HOMER1 MAOA MDGA2 MEF2C NEGR1 NF1 NRCAM NRP2 NRXN1 OXT OXTR PAK2 POGZ PRICKLE1 PRKCB PTEN RHEB SCN8A SHANK2 SLC1A2 SLC25A12 SLC4A10 SLC6A8 SLITRK5 ST8SIA2
Column: 41598_2023_47878_MOESM2_ESM.xlsx-Table_S６-Unnamed_1
Caption: M samples (Fig. 1C–G). The DEmiRNAs in each comparison are summarized in Supplementary Table **S1**  Supplementary Tables

Paper: PMC10703820
